Paper: PMC11349755
Gene lists read by software from the paper's tables and supplementary files (Rummagene). Names were converted to human gene symbols, whatever the organism studied; row order is not kept.

Column: 41598_2024_70778_MOESM1_ESM.docx-0-Unnamed_6
Genes (66): ACAT2, ACBD6, ACP1, AGA, ALAD, ANGPT1, AP1S2, ATG5, ATP23, C3orf18, CAMP, CASD1, CCDC149, CCNG2, CREG1, CRISPLD1, DAZAP2, DDIT4L, DDX60, DHRS7, ECM1, EGR1, FANCF, FRK, FZD5, FZD6, GPR37, GSDME, HERPUD1, HEXB, HPRT1, HTR3E, ITGB1BP1, ITK, LDHAL6B, MATN2, MED15, MPZL2, MYH7B, NPFFR1, OR6N1, ORMDL1, PAIP1, PCSK4, PDE10A, POMC, PSMD10, PSMD8, RAB3B, RCN2, RERG, RPL17, RUNDC3B, S100A13, SCNN1A, SCNN1B, SCNN1G, SLC25A4, SLC38A6, SLC4A11, STRA8, TM9SF3, TPD52, TSPAN13, UBC, VPS52

Column: 41598_2024_70778_MOESM2_ESM.docx-0-protein_name
Genes (26): AKAP9, CACNA1C, CACNA1H, CALM3, CAMKK2, CFTR, EZR, GOPC, KCNE1, KCNE2, KCNE3, KCNJ2, KCNQ1, NDFIP1, NEDD4, NEDD4L, NHERF1, NOS2, NOS3, RYR1, SCN5A, SCNN1A, SCNN1B, SCNN1G, SMAD3, SMAD7
